Paper: PMC12366874
Source: Rummagene, which extracts columns of genes from supplementary tables. Genes are given as human symbols even where the study used another organism, and not in the table's order.

Column: iovs-66-11-39.nxml-Table_1-Gene
Genes (5): GAPDH COL1A1 YAP1 TUBA1A TAFAZZIN
